Paper: PMC13489864
Gene lists read by software from the paper's tables and supplementary files (Rummagene). Names were converted to human gene symbols, whatever the organism studied; row order is not kept.

Column: Supplementaryfile1.xlsx-S3-S3_Significant_DEG_in_bison_PBMC
Genes (2042): A2M, A4GALT, AAK1, ABCA10, ABCA2, ABCA5, ABCA6, ABCA7, ABCB6, ABCC10, ABCC3, ABCC5, ABHD14A, ABHD14B, ABHD17C, ABHD6, ABI2, ABTB2, ACADS, ACADSB, ACAN, ACBD7, ACCS, ACER2, ACER3, ACHE, ACO1, ACOD1, ACOT11, ACP4, ACP5, ACRBP, ACSF2, ACSL3, ACSL5, ACSS3, ACTA2, ACY1, ADA2, ADAM15, ADAMTS10, ADAMTS7, ADAP2, ADAR, ADCY6, ADCY7, ADCYAP1R1, ADD3, ADGRA2, ADGRE1, ADGRE3, ADGRF5, ADHFE1, ADIPOR1, ADIRF, ADM, ADORA3, ADRA2A, ADRB2, AFAP1L1, AFDN, AGAP1, AGL, AGO4, AGRN, AGTPBP1, AHSP, AIF1L, AIG1, AK1, AK7, AK8, ALCAM, ALDH1A1, ALDH1A3, ALDH1L2, ALDH2, ALDOC, ALOX5, ALOX5AP, AMPD3, AMZ1, ANG, ANGPT2, ANGPT4, ANGPTL4, ANKAR, ANKDD1B, ANKH, ANKRD13D, ANKRD29, ANKRD33B, ANKRD34A, ANKRD53, ANKRD66, ANKS4B, ANO1, ANXA2, ANXA9, AOAH, AP1B1, APBA1, APBB2, APOBEC3A, APOE, AQP3, ARG2, ARHGAP18, ARHGAP22, ARHGAP23, ARHGAP28, ARHGAP29, ARHGAP32, ARHGAP39, ARHGEF10L, ARHGEF11, ARHGEF17, ARHGEF37, ARHGEF40, ARID3A, ARID5A, ARID5B, ARL14EPL, ARMC12, ARMC2, ARRB1, ARRDC3, ARRDC5, ARSA, ARSK, ARVCF, ASAH1, ASAP3, ASB2, ASB4, ASCL4, ASGR2, ASPH, ASRGL1, ATAD1, ATF3, ATG4C, ATG4D, ATP10A, ATP13A2, ATP2A2, ATP2B1, ATP4B, ATP6V0A1, ATP6V0D2, ATP6V1B2, ATP7B, ATP8B1, ATP9A, AUTS2, AVIL, AVPI1, AXL, B3GALT5, B3GAT2, B3GLCT, B3GNT8, B4GALT2, B4GALT5, B4GALT6, BACE1, BACE2, BAHCC1, BAIAP2, BAIAP2L1, BAIAP3, BAMBI, BASP1, BATF, BATF3, BAZ1A, BAZ2B, BBS5, BBS9, BCAR3, BCAS4, BCL2L1, BCL2L12, BCL3, BCL6, BCO2, BEAN1, BEST1, BEST4, BFSP2, BHLHA15, BHLHE40, BICDL1, BID, BIRC3, BLTP1, BLVRA, BMP1, BMP4, BMP6, BOC, BPI, BRCA2, BTBD19, BTBD8, BTG2, BTG3, BYSL, C1QA, C1QC, C1QL3, C1QTNF2, C1S, C8G, CA12, CA2, CA8, CACNA1I, CACNB2, CACNB4, CADM1, CALCRL, CALD1, CALHM3, CALML4, CALR3, CAMK1, CAMK1G, CAMK4, CAMKK2, CAPN5, CAPS, CARD14, CARNS1, CASP7, CASZ1, CAT, CATSPERG, CBFA2T3, CBLN3, CBX8, CC2D2B, CCBE1, CCDC102A, CCDC146, CCDC171, CCDC191, CCDC28B, CCDC30, CCDC57, CCDC68, CCDC80, CCDC86, CCHCR1, CCIN, CCL16, CCL20, CCL22, CCL24, CCL5, CCM2, CCM2L, CCND1, CCNE1, CCPG1, CCR2, CCR7, CCRL2, CCT5, CD160, CD209, CD226, CD274, CD300LG, CD38, CD40, CD48, CD55, CD59, CD69, CD79A, CD83, CD84, CDA, CDC25B, CDC42BPB, CDC42BPG, CDC42EP1, CDC42EP2, CDC42EP3, CDC42EP4, CDC50A, CDCP1, CDH23, CDHR5, CDK5, CDK5R1, CDKL4, CDKN1A, CDKN2AIP, CDKN2B, CDR2L, CDS2, CEBPA, CEBPE, CELSR2, CEP112, CEP131, CEP164, CEP19, CEP68, CEP83, CERS1, CERS6, CFAP44, CFAP46, CFAP54, CFAP91, CFB, CFD, CFLAR, CFP, CFTR, CGAS, CGREF1, CHAF1B, CHGA, CHPT1, CHST3, CIB2, CIDEA, CIDEC, CILK1, CIMIP2B, CISH, CKAP2L, CLCC1, CLCF1, CLDN1, CLDN12, CLDND1, CLEC12A, CLEC1A, CLEC2B, CLEC4A, CLEC7A, CLHC1, CLIC1, CLIP2, CLIP4, CLNK, CLYBL, CMBL, CMKLR1, CMKLR2, CMPK2, CMTM4, CMTR1, CMTR2, CNN3, CNRIP1, CNTNAP1, COBLL1, COL14A1, COL6A3, COLGALT2, COLQ, COMMD10, COMP, COMT, COQ10B, COQ8A, CORO2A, COXFA4L2, CPA3, CPEB3, CPED1, CPLANE2, CPM, CPNE2, CPNE6, CPNE8, CPPED1, CPT1A, CR2, CRABP2, CRACR2B, CRB2, CREG1, CRELD2, CREM, CRIP3, CRTAP, CRYAB, CRYBG3, CRYL1, CRYZ, CSAD, CSF1, CSF1R, CSF2, CSF2RA, CSF3, CSGALNACT1, CSPG4, CSRP1, CTLA4, CTNNBIP1, CTNND1, CTSD, CTSF, CTSS, CTTN, CUX2, CX3CR1, CXCL12, CXCL16, CXCL5, CXCR4, CXCR6, CYGB, CYSLTR1, CYSLTR2, D2HGDH, DAB2, DACH1, DAO, DAPK2, DAXX, DBP, DCAF16, DCBLD1, DCBLD2, DCLRE1B, DCTPP1, DCUN1D2, DCXR, DDAH1, DDIT4, DDR2, DDX11, DDX39A, DECR1, DENND3, DENND5A, DEPDC7, DEPTOR, DGKG, DHRS3, DHRS7, DHX58, DIP2C, DIRAS2, DISC1, DLEC1, DLL4, DMKN, DMP1, DNAH12, DNAH17, DNAH7, DNAH9, DNAJA1, DNAL1, DNASE2, DNM1, DNMT3B, DNPEP, DOC2B, DOCK5, DOK5, DOK7, DOT1L, DPEP2, DPF3, DPY19L1, DPY19L3, DRC10, DRC11, DRC5, DSCAML1, DTX3L, DUSP1, DUSP10, DUSP4, DUSP5, DUSP6, DUSP8, DYNLRB2, DYSF, DZIP3, E2F3, EBI3, EBPL, ECE1, ECHDC3, ECSCR, EDA, EDN1, EEPD1, EFCAB7, EFNA1, EFNB2, EHF, EID2, EIF2AK2, EIF3I, EIF4EBP1, EIF5A2, ELAPOR1, ELFN1, ELN, ELOVL2, ELOVL5, EMB, EMILIN1, EMP1, ENG, ENHO, ENKD1, ENO1, ENO2, ENPP1, ENPP5, ENTPD1, ENTPD2, ENTPD7, EOMES, EPB41L3, EPHX3, EPS8, EPSTI1, ERAS, ERBB3, ERBB4, ERC1, EREG, ERMAP, ESAM, ESRP2, ETS2, ETV3L, ETV5, EVC, EVI5, EXO5, EXOC3L4, EXT1, EXTL2, EZH2, F11R, F13A1, F2R, F2RL2, F3, FABP4, FABP5, FADD, FADS2, FADS3, FAH, FAM114A1, FAM131B, FAM135A, FAM151B, FAM167A, FAM167B, FAM171A1, FAM217B, FAM234A, FAM234B, FAM25A, FAM3B, FAM43A, FAM78A, FAM8A1, FANCA, FANCD2OS, FAS, FASLG, FBL, FBXL4, FBXL8, FBXO17, FBXW10B, FCAR, FCER2, FCGBP, FCGRT, FCHO2, FCN1, FCRL3, FCRL5, FCRLB, FER1L5, FERMT2, FES, FFAR3, FGD2, FGD4, FGD5, FGF1, FGF18, FGFR3, FGFRL1, FGL1, FGL2, FGR, FHDC1, FHL3, FHOD3, FIG4, FILIP1L, FKBP7, FLACC1, FLRT2, FLT1, FLT3, FLT4, FLVCR1, FMO5, FN1, FN3K, FOLR1, FOLR2, FOLR3, FOS, FOSL1, FOXP3, FOXRED2, FOXS1, FRMD4A, FRMD4B, FRZB, FUCA1, FUCA2, FUNDC1, FUOM, FUS, FUT7, FXYD1, FXYD4, FZD7, G0S2, GAB1, GABBR1, GABRB2, GADD45A, GADD45B, GAL, GALM, GAMT, GAREM1, GARIN1A, GARNL3, GAS2L1, GAS2L3, GAS6, GAS7, GATA2, GATM, GBE1, GBP5, GCH1, GCLC, GCSAML, GCSH, GDA, GDF1, GDF9, GDNF, GFI1B, GFPT1, GFPT2, GGCX, GHDC, GHR, GHSR, GINS2, GIPC3, GJA4, GJA5, GJA9, GJB2, GLA, GLIPR1, GLIPR1L2, GLIS3, GLP1R, GLT1D1, GLUL, GM2A, GMPPB, GNAQ, GNG11, GNG4, GNG7, GNL3, GNLY, GOLM1, GPBAR1, GPC2, GPD2, GPHN, GPLD1, GPNMB, GPR141, GPR155, GPR171, GPR34, GPR4, GPR84, GPRASP3, GPRIN3, GPSM2, GPT2, GPX1, GPX3, GRAMD2A, GRB14, GRHL1, GRIN2C, GRK3, GRN, GRWD1, GSDMA, GSDME, GSN, GSTA4, GSTP1, GUCY1A1, GUCY2D, GXYLT1, GXYLT2, GZF1, H3-3B, HACD4, HADH, HAGHL, HAVCR2, HBEGF, HCAR2, HCN2, HCN3, HDAC4, HECW1, HECW2, HEPACAM2, HERC5, HERC6, HES4, HESX1, HEXIM2, HFE, HGF, HHLA2, HIF1A, HIPK4, HIVEP1, HK3, HLCS, HMGA2, HNF1B, HNMT, HOPX, HORMAD2, HOXA1, HPCAL1, HPGD, HPGDS, HPSE, HRH2, HRH4, HS3ST1, HSD11B1, HSD3B7, HSF4, HSH2D, HSP90AB1, HSPA12B, HSPA4L, HSPA6, HSPA8, HSPB6, HSPG2, HTR1B, HTR6, HUNK, HVCN1, HYAL2, ICAM1, ICAM2, ICOS, ID2, ID3, IDH1, IDO1, IDO2, IDS, IER3, IER5L, IFI35, IFI44, IFI44L, IFI6, IFIH1, IFIT2, IFIT3, IFIT5, IFITM5, IFNAR2, IFNB1, IFNG, IFRD1, IFT172, IFT27, IFT46, IFT74, IGF1, IGF1R, IGF2BP3, IGFBP1, IGFBP3, IGFBP6, IGSF6, IKBKB, IKBKE, IKZF4, IL10, IL12A, IL12B, IL12RB2, IL13RA1, IL15RA, IL17A, IL17F, IL17RB, IL17RD, IL17REL, IL18R1, IL18RAP, IL19, IL1A, IL1B, IL1R1, IL1R2, IL1RAP, IL1RN, IL2, IL21, IL22, IL23A, IL23R, IL26, IL27, IL2RA, IL2RB, IL33R, IL36A, IL36B, IL37, IL4I1, IL4R, IL6, ILF2, INCENP, INHBA, INHBB, IQGAP2, IRAK2, IRF1, IRF4, IRF7, IRF9, IRS1, ISG15, ISG20, ITGB3, ITGB5, ITGB6, ITGB8, ITM2B, ITPRIPL1, ITSN1, JAG1, JAM3, JAZF1, JCHAIN, JPH2, JUN, JUNB, KALRN, KANK1, KANK2, KASH5, KAZALD1, KCNC1, KCNIP2, KCNIP3, KCNJ15, KCNJ2, KCNK10, KCNK5, KCNK7, KCNK9, KCNMB3, KCNN4, KCNQ4, KCNT1, KCP, KCTD12, KCTD14, KCTD19, KCTD21, KCTD7, KHK, KIAA0319, KIAA1586, KIAA1614, KIF12, KIF17, KIRREL3, KLF11, KLF16, KLF3, KLF5, KLHL24, KLHL3, KLHL32, KLHL8, KLRB1, KLRF1, KLRF2, KLRG2, KMO, KPTN, KRTCAP3, L3HYPDH, LACTB2, LAIR1, LAIR2, LAMA5, LAMB3, LAP3, LARGE2, LAX1, LCAT, LDB2, LDLR, LDLRAD3, LGALS12, LGALS3, LGR5, LIAS, LIF, LILRA6, LIN7A, LINGO3, LINGO4, LIPA, LIPC, LIPG, LIPT2, LMAN2L, LMNB1, LMO1, LMO2, LMTK1, LOXL1, LPAR1, LPAR3, LPCAT3, LPIN2, LPIN3, LPL, LRP11, LRP4, LRP6, LRRC3, LRRC36, LRRC46, LRRC49, LRRC66, LRRC70, LRRC71, LRRIQ4, LRRN2, LTB4R, LTBP2, LTBP3, LXN, LY6E, LY86, LY9, LYAR, LYL1, LYN, LYPD3, LYRM7, LYSMD2, LZTS2, MACC1, MAD2L2, MAF, MAFF, MAFK, MAML3, MAN1C1, MAN2B1, MANBA, MANF, MANSC1, MANSC4, MAP10, MAP2, MAP2K1, MAP2K3, MAP2K6, MAP3K6, MAP4K2, MAPK11, MAPK12, MAPK14, MAPK7, MAPK8IP1, MAPKAPK3, MARCKSL1, MARCO, MARVELD1, MAST4, MB21D2, MCEMP1, MCF2L, MCM2, MCMDC2, MCUR1, MDK, ME3, MEDAG, MEF2A, MEFV, MEGF6, MEGF8, MELTF, MEOX1, MERTK, METRNL, METTL1, METTL4, MFHAS1, MFSD6L, MGAM, MGST1, MGST2, MGST3, MIA, MILR1, MIMS2, MINDY1, MKS1, MLKL, MLPH, MMP1, MMP12, MMP13, MMP3, MMP7, MMP9, MN1, MNMIP1, MOB3C, MOCS1, MOGAT1, MOK, MORN2, MOV10, MPEG1, MPP3, MPP7, MPV17, MPZL1, MPZL2, MRC1, MRC2, MRO, MRTO4, MS4A2, MS4A3, MS4A8, MSC, MSR1, MSRA, MSRB2, MSRB3, MST1R, MTHFD1L, MTMR11, MTSS1, MTURN, MTUS1, MX1, MX2, MXI1, MXRA5, MYCBPAP, MYH15, MYL3, MYL4, MYL5, MYO1F, MYO7B, MYOM1, MYORG, MYOZ1, MYRF, MZB1, N4BP2L1, N4BP3, NAAA, NAALADL1, NACAD, NAGA, NAGK, NAGS, NAMPT, NAP1L3, NAPB, NAPRT, NAV1, NBEAL1, NCAM2, NCEH1, NCF2, NCMAP, NCR1, NCR3, NDRG1, NDRG2, NECAB3, NECTIN3, NEDD4L, NEK11, NFAM1, NFASC, NFE2, NFIL3, NFKB1, NFKB2, NFKBIA, NFKBIB, NFKBIE, NFKBIZ, NHERF4, NHS, NIBAN1, NIBAN3, NIM1K, NIN, NIPA1, NIPSNAP3A, NKAIN1, NKAPL, NKD1, NLRP1, NLRP12, NLRP2, NLRP3, NLRX1, NMB, NME4, NMI, NOCT, NOL4L, NOL6, NOS2, NOXA1, NPDC1, NPHP1, NPL, NPM3, NQO1, NR1D1, NR2F6, NR4A1, NR4A3, NR6A1, NREP, NRG4, NRN1, NRP1, NRTN, NRXN1, NRXN2, NSUN6, NT5C3A, NT5DC3, NTN1, NUAK1, NUB1, NUDT13, NUMBL, NUP210, NUPR1, NYNRIN, OAF, OAS2, OASL, OBSL1, ODAD1, ODC1, ODF2L, OGFRL1, OLFM4, OLR1, OMG, OPA3, OPTN, OSBPL1A, OSBPL3, OSBPL5, OSCAR, OSCP1, OSGIN1, OSMR, P2RX3, P2RX7, P2RY12, P2RY13, P2RY14, P3H3, PADI3, PAK1, PALD1, PALM, PAM, PANX2, PAPLN, PAPSS1, PAQR5, PAQR7, PARD6G, PARM1, PARP10, PARP12, PARP14, PARP2, PARP9, PATL2, PAX8, PBLD, PCCB, PCDH9, PCK1, PCSK1, PCSK4, PCYOX1, PDCD1, PDE4A, PDE4B, PDE4D, PDE7B, PDGFA, PDIA5, PDK1, PDK4, PDLIM4, PDPN, PDXK, PDZD7, PECR, PELI1, PELI3, PER3, PEX11A, PEX11G, PFKFB3, PFKM, PFN4, PGAP6, PGM5, PHACTR1, PHACTR2, PHACTR3, PHC2, PHF7, PHLDA1, PHOSPHO1, PHOX2A, PHYHD1, PID1, PIGX, PIK3AP1, PILRA, PIM1, PIP5K1B, PKD2, PKHD1, PKIB, PKIG, PKN3, PKNOX2, PKP1, PLA2G15, PLA2G4F, PLA2G7, PLA2R1, PLAAT1, PLAT, PLAU, PLAUR, PLB1, PLCB2, PLCB4, PLCD1, PLCD3, PLCH1, PLCXD2, PLD1, PLD2, PLD3, PLEK, PLEKHA7, PLEKHH2, PLEKHH3, PLEKHN1, PLEKHO1, PLK2, PLK3, PLPP3, PLPP7, PLVAP, PLXDC1, PLXDC2, PLXNA2, PLXNA4, PLXNC1, PMAIP1, PML, PMP22, PNO1, PNP, PNPLA8, PNPT1, POGLUT3, POLD3, POLE, POLR1F, POU6F1, PPA1, PPARA, PPARG, PPARGC1B, PPBP, PPDPF, PPEF2, PPFIA2, PPFIBP2, PPM1H, PPM1L, PPP1R14A, PPP1R15A, PPP1R16B, PPP1R3B, PPP1R3C, PPP1R3D, PPP1R9A, PPP2R2C, PPT1, PRCP, PRDM1, PRDX5, PRDX6, PRF1, PRICKLE2, PRICKLE4, PRKCE, PRKCI, PRKN, PRLR, PRMT1, PROCA1, PROCR, PROKR2, PROS1, PROX2, PRPSAP2, PRR12, PRR29, PRR36, PRR5L, PRRT2, PRSS36, PRSS50, PRSS57, PRUNE2, PRXL2B, PRXL2C, PSAP, PSMA2, PSMB9, PSME1, PSME2, PSMF1, PSTPIP2, PTER, PTGES3L, PTGFRN, PTGIR, PTGR1, PTGS2, PTH1R, PTPN1, PTPN2, PTPRD, PTRH1, PTX3, PVR, PXDC1, PYGM, PYROXD2, QPRT, QTRT2, RAB11FIP4, RAB11FIP5, RAB15, RAB17, RAB20, RAB30, RAB38, RAB42, RAD9B, RAET1E, RAI14, RALGDS, RAMP2, RAMP3, RAPGEF4, RARG, RARRES1, RASAL1, RASD2, RASGEF1A, RASGEF1B, RASGEF1C, RASGRP2, RASL11A, RASSF8, RBKS, RBP4, RBPMS, RCAN3, REC114, REC8, REEP6, RELB, RETN, RETSAT, REV3L, RFLNA, RFX2, RGS1, RGS12, RGS14, RGS16, RGS18, RGS2, RHBDF1, RHCG, RHOC, RIBC1, RIC1, RIDA, RIGI, RIMKLA, RIN1, RIN3, RIPOR3, RNASE13, RNASE6, RND1, RND2, RND3, RNF114, RNF130, RNF150, RNF19B, RNF207, RNF213, RNF217, RNF41, RNFT2, ROR2, RORC, ROS1, RP2, RPF2, RPGRIP1L, RPS6KA4, RRAD, RRP9, RSAD2, RTP4, RUBCNL, RUSC2, RUVBL1, RYR2, S100A12, S100A4, S100A6, S100A8, S100A9, S1PR1, S1PR3, S1PR5, SALL2, SAMD10, SAMHD1, SAMSN1, SAPCD1, SAT2, SATB2, SAXO1, SBF2, SBNO2, SCAI, SCARA3, SCARA5, SCARB1, SCARB2, SCHIP1, SCIMP, SCIN, SCN3A, SCN4B, SCN8A, SCNN1D, SCP2, SCPEP1, SCRG1, SCRN1, SCRN3, SCUBE1, SDC3, SDC4, SDCCAG8, SDK1, SDR39U1, SDS, SEC16B, SEC31B, SELE, SELENOP, SELENOW, SELPLG, SEMA3F, SEMA3G, SEMA4B, SEMA4C, SEMA4G, SEMA6A, SEMA6C, SEMA7A, SERHL2, SERINC2, SERPINB2, SERPINB6, SERPINB8, SERPINB9, SERPINE2, SERPINF1, SERPINI1, SERTAD1, SESTD1, SFXN3, SFXN5, SGCB, SGCE, SGK1, SGMS2, SGO2, SGPL1, SGSH, SGSM1, SH2B3, SH2D2A, SH2D4A, SH2D6, SH2D7, SH3BGRL, SH3BP4, SH3BP5, SH3GL2, SH3PXD2B, SH3YL1, SHE, SHF, SHISAL1, SHMT1, SHPK, SIAE, SIGLEC1, SIGLEC15, SIK1, SIRPB2, SLA, SLA2, SLAMF1, SLAMF7, SLC10A6, SLC11A2, SLC13A4, SLC16A1, SLC16A5, SLC16A6, SLC16A7, SLC16A9, SLC17A5, SLC18A1, SLC18B1, SLC1A3, SLC22A17, SLC24A5, SLC25A22, SLC25A23, SLC25A25, SLC25A35, SLC25A42, SLC25A45, SLC26A11, SLC27A1, SLC27A3, SLC28A3, SLC29A3, SLC2A1, SLC2A6, SLC2A8, SLC30A4, SLC35C1, SLC35G1, SLC35G2, SLC36A1, SLC36A3, SLC36A4, SLC37A2, SLC38A12, SLC38A5, SLC38A6, SLC38A7, SLC39A2, SLC39A8, SLC40A1, SLC43A3, SLC44A3, SLC52A3, SLC66A1, SLC66A2, SLC66A3, SLC6A1, SLC6A16, SLC6A6, SLC7A10, SLC7A11, SLC7A5, SLC7A7, SLC7A8, SLC9A9, SLC9B2, SLCO2A1, SLCO2B1, SLCO3A1, SLCO4A1, SLCO5A1, SLFN11, SLIT3, SLX4IP, SMAD6, SMIM1, SMIM5, SMPD3, SMPDL3B, SMTNL2, SMYD2, SMYD4, SNAI1, SNAI3, SNAP25, SNED1, SNTA1, SNX21, SNX30, SNX33, SNX7, SOBP, SOCS1, SOCS2, SOCS3, SOD2, SORBS3, SORD, SORT1, SOWAHB, SOX18, SOX4, SOX5, SOX8, SP110, SP6, SPATA32, SPATA33, SPATA9, SPATS2L, SPG21, SPHK1, SPINT1, SPIRE2, SPOCK2, SPRED2, SPRY1, SPRY2, SPRY4, SPTBN4, SPX, SRC, SREBF1, SRGAP2, SRGAP3, SSPN, ST18, ST6GALNAC2, ST7L, STAB1, STAC, STAC2, STAG3, STAP1, STAR, STARD5, STARD6, STAT1, STAT2, STEAP3, STING1, STK11IP, STK17B, STK36, STOM, STON2, STX11, STX1B, STYXL1, SUB1, SULT1B1, SUPT4H1, SUSD5, SUSD6, SVBP, SYN2, SYNE3, SYNGR1, SYNJ1, SYNPO2, SYT17, SYT3, SYT5, SYTL2, TAB2, TANK, TAP1, TAP2, TAPBPL, TARM1, TARS3, TBC1D12, TBC1D16, TBC1D2B, TBC1D32, TBC1D9, TBC1D9B, TBKBP1, TBX21, TBXA2R, TBXAS1, TCAF2, TCF7L2, TCN1, TCP11L1, TCTN1, TCTN2, TCTN3, TDRD7, TEAD3, TENT5B, TENT5C, TESC, TET1, TEX35, TFPI2, TGFBI, TGFBR1, TGIF2, TGM1, TGM2, TGM3, THADA, THBD, THEM6, THRB, TIAM2, TICAM1, TIFA, TIFAB, TIMELESS, TIMP2, TIMP4, TJP2, TLCD3B, TLNRD1, TLR1, TLR10, TLR2, TLR5, TLR6, TLR7, TLR8, TM6SF2, TMC1, TMEM100, TMEM102, TMEM107, TMEM119, TMEM132A, TMEM144, TMEM145, TMEM150C, TMEM151A, TMEM151B, TMEM175, TMEM182, TMEM187, TMEM196, TMEM205, TMEM25, TMEM38B, TMEM40, TMEM86A, TMEM88, TMLHE, TMPRSS2, TMPRSS6, TMX3, TNF, TNFAIP3, TNFRSF11B, TNFRSF12A, TNFRSF17, TNFRSF18, TNFRSF1B, TNFRSF21, TNFRSF25, TNFRSF4, TNFRSF6B, TNFRSF8, TNFRSF9, TNFSF10, TNFSF12, TNFSF13, TNFSF13B, TNFSF15, TNFSF4, TNFSF8, TNFSF9, TNIP1, TNIP2, TNIP3, TOGARAM2, TOR3A, TOX2, TP53INP2, TP73, TPBGL, TPCN1, TPD52, TPM1, TPM2, TPM4, TPMT, TPP1, TPPP, TRABD2B, TRAF1, TRAF2, TRAF3IP2, TRAF4, TRAM2, TRANK1, TREM1, TREM2, TREML1, TRIB1, TRIM21, TRIM25, TRIM45, TRIM47, TRIM56, TRIM65, TRIM7, TRIP10, TRPC6, TRPM2, TRPM6, TRPV1, TRPV4, TSKS, TSPAN11, TSPAN15, TSPAN18, TSR1, TTC13, TTC21A, TTC23L, TTC28, TTC8, TTLL1, TTLL2, TTLL3, TTLL7, TTYH1, TTYH3, TUBB6, TXLNB, TXNRD1, UACA, UBA7, UBALD2, UBD, UBE2J1, UBE2L6, UBE2S, UBTD1, UCK2, UNC5A, UNC5CL, UNC93A, UPB1, UPK3B, UPP1, UQCC5, USP12, USP18, USP25, VAC14, VASN, VAT1, VCAN, VEGFA, VEGFC, VIL1, VKORC1, VLDLR, VMAC, VNN1, VNN2, VOPP1, VPS13C, VSIG10, VSIG8, VSTM1, VSTM4, VWA2, VWA3B, WARS1, WDR17, WDR19, WDR27, WDR31, WDR35, WDR4, WDR88, WEE1, WSCD2, WTAP, XAF1, XBP1, XDH, XG, XKR8, XRN2, XRRA1, XYLB, YJEFN3, YPEL2, YPEL3, YRDC, ZBED5, ZBED8, ZBP1, ZBTB42, ZBTB47, ZC2HC1A, ZC3H12A, ZC3H12C, ZC3H12D, ZC3H6, ZCCHC2, ZCCHC24, ZDHHC2, ZDHHC23, ZDHHC8, ZFHX3, ZFP3, ZFP30, ZFP36L1, ZFP41, ZFPM1, ZFYVE21, ZMYND10, ZMYND12, ZNF10, ZNF214, ZNF219, ZNF25, ZNF285, ZNF33B, ZNF385A, ZNF385C, ZNF391, ZNF404, ZNF438, ZNF454, ZNF469, ZNF516, ZNF618, ZNF652, ZNF672, ZNF674, ZNF697, ZNF774, ZNF84, ZNFX1, ZNRF3, ZSCAN10, ZSWIM4
